Paper: PMC11520681
Gene lists read by software from the paper's tables and supplementary files (Rummagene). Names were converted to human gene symbols, whatever the organism studied; row order is not kept.

Column: 13293_2024_659_MOESM2_ESM.xlsx-Table_S3-hg38-rheMac10_one2zero
Genes (172): AGAP9, ANKK1, ANKRD35, ARHGEF35, ARL5C, ASB18, ATP5MGL, C10orf95, C11orf16, C20orf203, C2CD4C, CDHR3, CDHR4, CDK11A, CRIPTO3, CSF2RA, CSNK2A3, DAOA, DCANP1, DEPDC4, DHRS12, DUX4, EBLN1, EIF2S3B, EIF5AL1, FKBP1C, FLG, FOXD4L5, FOXL2NB, FOXO3B, GBP5, GJE1, GLTPD2, GLUD2, GLYATL2, GRIFIN, GSDMB, GTF2F1, H2BC12L, HAP1, HLA-DQA2, HLA-DQB2, HNRNPA1L2, HNRNPA1L3, HRNR, HSPA6, HSPB9, IDI2, IL32, ITLN2, KCNJ18, KCNK15, KRTAP20-4, KRTAP21-3, KRTAP23-1, KRTAP4-16, LBHD1, LCNL1, LENG9, LOC102724334, LOC112267897, LOC647264, MAP1LC3B2, MAS1L, METTL27, MRAP2, MT1HL1, MUC17, MYEOV, NBPF10, NBPF14, NBPF20, NPIPB9, NUDT17, OR10A2, OR10A3, OR10A5, OR10AD1, OR10C1, OR10G6, OR10J1, OR10J5, OR10V1, OR11H1, OR11H12, OR11H2, OR13D1, OR13H1, OR14A16, OR1A2, OR1G1, OR1J2, OR1L1, OR1L3, OR1L8, OR1N1, OR1N2, OR2AG2, OR2AK2, OR2T34, OR2T4, OR2Z1, OR4A16, OR4C12, OR4C3, OR4C5, OR4C6, OR51I1, OR51Q1, OR52D1, OR52E2, OR52E5, OR52R1, OR56A3, OR56B4, OR5AC2, OR5B17, OR5D16, OR5D18, OR5J2, OR5M8, OR5T2, OR6C65, OR6C70, OR7G1, OR7G2, OR7G3, OR8K5, PBOV1, PGAM4, POLR2J2, POP4, POU5F1B, PSORS1C1, PTTG2, PWWP4, RAB6C, RAB6D, RAMACL, RBMXL3, RPEL1, SCGB2B2, SCYL1, SELENOP, SLC22A10, SLC22A24, SLC22A25, SLC25A15, SLC2A9, SLC35G3, SLC35G4, SLC35G5, SMPDL3B, SSU72L3, TAAR8, TAAR9, TIGD3, TMEM185A, TRIM31, UQCRHL, USP17L13, USP17L15, USP17L18, USP17L19, USP17L21, VN1R1, VN1R2, VN1R4, ZC3H11B, ZNF717, ZNF80, ZNF860

Column: 13293_2024_659_MOESM2_ESM.xlsx-Table_S9-Target_gene_ID; 13293_2024_659_MOESM2_ESM.xlsx-Table_S9-Target_gene_symbol
Genes (62): ADGRV1, AIF1, APOE, AQP4, ATL1, BMPR1B, BPI, C3, C3AR1, C4A, C5AR1, CD38, CSF1R, CX3CR1, CXCL1, CXCL10, CXCL11, CXCL9, DEFA3, DEFA4, DRGX, EGFR, FCN1, FGF10, GBP3, GBP5, GLI2, GLI3, GNLY, GPR17, GPR183, HES5, HLA-G, IFITM1, IL18, IL1B, IL33, IL33R, KCNJ10, LAMA1, LGR6, LPAR3, LRP4, LYZ, MRC1, NMI, OASL, P2RY1, P2RY12, PRTN3, PTPRC, PTPRZ1, RAB3A, RNASE3, RNASE6, S100A12, S100A9, SDC4, SLC30A8, SOX9, TREM2, TUBB3
